Paper: PMC10338837
Gene lists read by software from the paper's tables and supplementary files (Rummagene). Names were converted to human gene symbols, whatever the organism studied; row order is not kept.

Column: fphar-14-1214756.pdf-5-Gene
Genes (6): LIPE TREM2 LPL PNPLA2 TP53 FABP4
